Paper: PMC11600261
Gene lists read by software from the paper's tables and supplementary files (Rummagene). Names were converted to human gene symbols, whatever the organism studied; row order is not kept.

Column: ADVS-11-2401179-s002.xlsx-Downregulated_in_p84_KO_-GO_BP-Genes
Genes (19): ASNS BTLA CCL22 CD8A CTSE FNBP1L GFRA2 IL18RAP IL2RA INSM1 MED30 MLH1 MYO6 RALGPS2 RPL29 SERINC3 SH3BGRL3 SLC4A8 SMAD4

Column: ADVS-11-2401179-s002.xlsx-Downregulated_in_p84_KO-_GO_CC-Genes
Genes (7): CD8A MED30 MLH1 MYO6 RPL29 SLC4A8 SPON1

Column: ADVS-11-2401179-s002.xlsx-Downregulated_in_p101KO-GO_BP-Genes
Genes (28): AKAP5 ASNS ASPRV1 CACNB2 CCL22 CD8A CECR2 CTSE DLG2 ESAM F11R MSI2 MTMR9 PARD3B PIK3R5 PPP1R9A PTTG1 RPGR SCN3A SEMA3F SLAMF7 SLC4A8 SLC5A3 TET1 TLR5 TTC39B VEGFA XKR6

Column: ADVS-11-2401179-s002.xlsx-Downregulated_in_p101KO_-GO_CC-Genes
Genes (12): AKAP5 CD8A CECR2 DLG2 F11R MPC1 PIK3R5 PPP1R9A RPGR SLC4A8 TET1 VEGFA
